Paper: PMC4514996
Source: Rummagene, which extracts columns of genes from supplementary tables. Genes are given as human symbols even where the study used another organism, and not in the table's order.

Column: 13148_2015_94_MOESM9_ESM.xlsx-Supplemental-Table-4_csv-Unnamed_3
Genes (1445): AACS ABCA13 ABCA4 ABCC11 ABCC12 ABCC2 ABCD3 ABHD17C ABHD2 ABHD3 ABHD5 ABHD8 ABLIM2 ABR ABTB2 ACACA ACER3 ACKR3 ACO2 ACOX3 ACSL3 ACSM6 ACSS2 ACTN3 ACTR8 ACYP1 ADAM12 ADAM28 ADAMTS12 ADAMTS18 ADAP1 ADARB2 ADAT3 ADCY1 ADCY10 ADCY2 ADCY9 ADGRF4 ADHFE1 ADORA2B ADRA1A ADRM1 ADSS1 AEBP2 AFAP1 AFF3 AFTPH AGAP2 AGBL1 AGBL2 AGFG1 AK2 AKAP12 AKR1E2 AKR7A3 ALCAM ALDH1L2 ALDH3A1 ALDH8A1 ALPK1 ALPL AMTN ANGPT1 ANGPT2 ANK3 ANKRD22 ANKRD40CL ANKRD44 ANKS1B ANO1 ANO7 ANXA13 ANXA4 AOX1 AP3B1 APBB1IP APBB2 APLP2 APOA1 APOA2 APOBEC3G APOF APP ARFGEF3 ARHGAP15 ARHGAP17 ARHGAP18 ARHGAP28 ARHGAP32 ARHGEF1 ARHGEF26 ARID1B ARID2 ARID3A ARL13B ARL15 ARPP21 ARSG ARSJ ARTN ASAH1 ASAP2 ASB1 ASIC1 ASIC2 ASIC4 ASPSCR1 ATAD3C ATG10 ATG16L1 ATG7 ATP11A ATP13A4 ATP2B4 ATP6V0A2 ATP8A2 ATP8B3 ATXN1 ATXN7L1 AURKB AUTS2 B3GALT5 B3GAT1 BABAM2 BACH2 BAG4 BATF2 BBOX1 BCAN BCAS1 BCL6 BCL6B BCL9 BEND6 BMP6 BMPER BNC2 BNIP3 BNIP3L BPIFA1 BPIFB2 BTAF1 BTBD18 BTBD7 BTC BUB3 C10orf71 C10orf90 C1GALT1 C1QTNF6 C1orf105 C1orf21 C2orf72 C5orf24 C5orf52 C6 C6orf136 C8orf34 CA12 CABLES1 CABYR CACHD1 CACNA1C CACNA1G CACNA2D1 CACNA2D2 CACNA2D3 CACNA2D4 CACNB1 CADPS CADPS2 CALHM2 CALHM4 CAPN8 CARD10 CARD11 CASP4 CASP7 CASS4 CAST CASZ1 CBFA2T3 CCDC170 CCDC172 CCDC25 CCDC33 CCDC40 CCDC81 CCDC82 CCDC85C CCDC91 CCDC92 CCK CCL20 CCN5 CCND1 CCR1 CCZ1B CD247 CD3G CD44 CD58 CDC14C CDC42BPB CDC42EP3 CDC5L CDC73 CDCA7L CDH1 CDH12 CDH26 CDH4 CDH5 CDYL CEACAM3 CELF1 CELF2 CELF4 CELSR1 CELSR2 CEMIP CEMP1 CENPM CEP112 CEP128 CEP152 CERS6 CES4A CFAP57 CFAP73 CFAP74 CFAP77 CFAP92 CFHR5 CGNL1 CHCHD6 CHD9 CHKA CHLSN CHN2 CHST1 CHST12 CHST9 CHSY1 CIB3 CIBAR2 CLASP2 CLCA1 CLDN12 CLEC16A CLEC2A CLHC1 CLIC6 CLNK CLRN2 CLRN3 CLSTN1 CLUL1 CLYBL CMAS CMBL CMIP CMSS1 CNKSR3 CNNM1 CNNM2 CNOT4 CNST CNTN5 CNTNAP4 COBL COL12A1 COL18A1 COL4A1 COL4A2 COL5A1 COL9A2 COLEC10 COP1 CORIN COX6C COX7B2 CPD CPEB3 CPEB4 CPLX1 CPNE4 CPVL CRACDL CRACR2A CRIM1 CRIP2 CRISPLD2 CRTAM CSGALNACT1 CSNK1G1 CST6 CTBP1 CTBP2 CTC1 CTNNA1 CTSB CTXN3 CUX2 CXCL5 CYP1B1 CYP27A1 CYP2C8 CYTL1 D2HGDH DAB1 DAB2IP DACT3 DAGLA DAXX DCBLD1 DCC DCHS1 DCLK2 DCPS DDX5 DENND1A DENND5A DGKG DGKH DGKZ DGLUCY DHCR24 DHRS12 DHX36 DIAPH3 DIP2C DKK4 DLG2 DLG5 DLGAP1 DLK1 DLX5 DMBT1 DMRTB1 DNAH17 DNAH2 DNAH9 DNMBP DOC2B DOCK3 DOP1B DPF3 DPP10 DPYD DPYSL2 DROSHA DSE DST DSTN DTNA DUSP5 DYNAP DYNC1I1 DYNLT5 E4F1 EBAG9 EBF3 ECM1 EDNRB EEFSEC EEPD1 EFCAB9 EFNA5 EGR3 EHD3 EHF EIF4H EIPR1 ELL2 ELMO1 ELOVL5 ELOVL6 EMILIN3 EML1 EMX1 ENDOD1 ENPP1 ENPP4 ENPP6 ENPP7 ENTREP2 ENY2 EPB41L2 EPB41L3 EPB41L5 EPC1 EPHA3 EPHA8 EPHB6 EPHX4 EPN1 ERBB2 ERC2 ERICH1 ERRFI1 ESR1 ESRP2 ESRRB ETS1 EVA1B EXOC1 EXOC6 EXT1 EXT2 EXTL3 EYA4 EYS F11R F7 FAABTP FADS1 FAF1 FAIM2 FAM107B FAM111A FAM120B FAM124A FAM131C FAM168A FAM177B FAM178B FAM20C FAM221A FAM222A FAM241A FAM3B FAM53B FAT1 FBLN2 FBXL13 FBXL4 FBXO16 FBXO38 FBXW10 FBXW4 FBXW8 FCGR2B FERMT3 FFAR2 FGFR2 FHL2 FILIP1 FKBP1A FKBP5 FLI1 FLT1 FMN1 FMNL3 FMOD FN1 FNDC1 FNDC3B FNIP2 FOXE3 FOXI1 FOXI2 FOXN3 FOXO1 FOXO3 FOXP1 FOXS1 FRK FRMPD1 FRY FSD1 FTO FUCA1 FUT9 FXR2 FXYD6 FYRD1 GABRA5 GABRR3 GAD1 GALR3 GAS2 GASK1B GATA3 GBF1 GCNT2 GDF5 GDF6 GFAP GFRA2 GGACT GIGYF1 GIMAP7 GIPR GJB6 GLI3 GLRB GLRX2 GLTPD2 GLYATL3 GMDS GMPR GNA15 GNAO1 GNAT3 GNB3 GNG12 GNG4 GNG7 GPC5 GPC6 GPD2 GPHRB GPLD1 GPR152 GPR156 GPR160 GPR37L1 GPR65 GPRC5B GPT2 GPX5 GPX6 GRAMD2B GRAMD4 GRAP2 GRB7 GREB1 GRHL2 GRIK2 GRK5 GSE1 GSTCD GUCY1A1 HAAO HABP2 HAND2 HAPLN3 HCLS1 HDAC11 HDAC4 HDAC7 HECW1 HECW2 HEMGN HEPN1 HERPUD2 HEXA HEY2 HHLA1 HIGD1A HIP1 HIPK2 HIVEP3 HJV HLA-DMB HLA-DOA HMCN1 HMGCS2 HOXB3 HOXC4 HOXC9 HPS4 HPSE2 HRH1 HTR7 HTRA1 HTT HYAL4 IDO1 IER5 IFFO2 IFIT1 IFT27 IFT46 IFT54 IGF1R IGFBP3 IGFL4 IGIP IGSF21 IL17B IL17REL IL20RA IL22RA2 IL24 IL2RB IL36B ILRUN IMPDH1 IMPG1 INF2 INPP5A INSYN2B IP6K2 IPCEF1 IQCH IQCJ IRAG2 IRS1 IRX5 ISG20 ITGA6 ITGB6 ITIH3 ITIH4 ITPK1 IYD IZUMO1 JADE1 JAKMIP1 JARID2 JCAD JMJD1C JPH1 KALRN KAT6B KAZALD1 KCNAB2 KCNC2 KCNH2 KCNH4 KCNIP1 KCNJ1 KCNJ10 KCNJ11 KCNJ15 KCNJ9 KCNK10 KCNK4 KCNK9 KCNMA1 KCNMB1 KCNQ1 KCTD1 KCTD14 KCTD6 KCTD7 KHDC1L KIAA0586 KIAA0930 KIAA1217 KIAA1671 KICS2 KIF1B KIF24 KIF25 KIF26A KIF26B KIF3B KLF12 KLF3 KLHDC8A KLHL29 KLHL3 KLHL35 KLHL5 KLKB1 KNDC1 KRT5 KRT6A KRT75 KSR1 KTN1 LAMA1 LAMA5 LAMB1 LAMC2 LARGE2 LARP4 LASP1 LATS2 LCP2 LDAH LDLR LDLRAD1 LEFTY1 LGR4 LHX3 LIMA1 LIMS1 LIPA LIPN LMO4 LMO7 LMOD3 LOC728392 LONP2 LPAR3 LPGAT1 LPP LRATD2 LRFN2 LRIG1 LRP5 LRRC18 LRRC32 LRRC8B LRRFIP1 LSAMP LSMEM1 LSP1 LTBP1 LTK LYNX1 LYPD6 LYPD6B LYVE1 LYZL2 M1AP MACF1 MAD1L1 MAEA MAFB MAFK MAGI1 MAGI3 MAGOHB MAML3 MAN1C1 MAN2A1 MAP2K4 MAP3K9 MAP4K4 MAP7 MAPK9 MAPKBP1 MAS1 MAST4 MB MBP MC5R MCF2L MCHR2 MCUR1 MEAF6 MED12L MED13L MED4 MEGF6 MEIS1 MEIS2 MESP2 MET MFHAS1 MICAL2 MINDY3 MINK1 MIPEP MLLT3 MLPH MMP1 MMP12 MMP2 MNAT1 MNX1 MOCOS MORN1 MPL MPP2 MPPED1 MRC2 MROH7 MRPL1 MRPS28 MRPS30 MRPS9 MS4A7 MSI2 MSLN MSRA MST1R MTHFD2L MTMR7 MUC20 MXI1 MXRA8 MYADML2 MYB MYBPHL MYH10 MYLIP MYLK MYO18A MYO1C MYO5C MYO7A NADK NALF1 NAV1 NAV2 NAV3 NAXD NBEA NBPF15 NCALD NCOA4 NCOR2 NDRG1 NEIL3 NEK1 NEK10 NEK11 NEURL1B NF1 NFASC NFATC1 NFIA NFIX NFYB NFYC NGEF NIBAN1 NIPSNAP1 NKAIN2 NKX2-5 NLK NOD1 NOL12 NOL4L NOS3 NOTCH4 NOX3 NPAS2 NPTN NPY NPY1R NQO1 NR1D2 NR2C1 NR2F6 NR3C1 NR3C2 NRG1 NRP2 NSMCE2 NT5DC1 NT5E NTF3 NTM NTRK3 NUAK1 NUDC NUDT6 NUMA1 NUP93 ODAPH ODF4 OLFM3 OLIG3 OPCML OPRD1 OR10AG1 OR1A2 OR2H2 OR51A2 OR51G1 OR51G2 OR51L1 OR5M1 OR6B3 OR6M1 OR8U8 OR9Q1 OSBPL10 OSBPL1A OSBPL5 OSGIN2 OTP OXLD1 OXTR P2RX7 P2RY6 P4HA3 PACSIN2 PADI3 PAK6 PALLD PALM2AKAP2 PAN3 PAPLN PAQR8 PARD3 PARK7 PATL2 PAX3 PCDHGA4 PCGF3 PCOLCE2 PCP4 PCP4L1 PCSK6 PDE10A PDE1A PDE4A PDE4D PDE4DIP PDGFC PDLIM3 PDZK1 PDZRN3 PEBP4 PEG10 PEG3 PELI2 PELP1 PEMT PEX14 PFKFB3 PFKP PGAP2 PGC PGD PGLYRP1 PHACTR4 PHGR1 PHKB PHLPP2 PHOSPHO2 PHTF2 PHYHIPL PIEZO2 PIK3R1 PIK3R3 PITPNC1 PKIA PKIB PKNOX1 PKNOX2 PKP4 PLA2G2A PLA2G4F PLAAT4 PLAGL1 PLAT PLBD1 PLCZ1 PLEC PLEKHF2 PLEKHG7 PLK2 PLPP5 PLTP PLXDC1 PLXNC1 PMEPA1 PMVK PNKD PNLIPRP3 PNMA8B PNPLA6 POLR1D POMGNT2 POU2AF3 POU6F2 PPFIBP2 PPM1F PPM1J PPP1R13B PPP1R14C PPP2R1B PPT2 PRDM6 PRKAG2 PRKAR2B PRKCA PRKCE PRKCH PRKCZ PRKN PRND PROC PRPF40B PRR18 PRR5-ARHGAP8 PRR5L PRRT4 PRRX2 PRTFDC1 PSD3 PSG2 PSMD8 PSME3IP1 PSMF1 PSORS1C1 PTDSS1 PTEN PTGIS PTH1R PTK2B PTK7 PTN PTPRB PTPRF PTPRG PTPRK PTPRN2 PTPRQ PTPRS PUM1 PYROXD2 QKI QPCT QSOX1 RAB11B RAB21 RAB2A RAB30 RAB6A RAB8B RABEP1 RABGAP1L RAD51B RADIL RAI1 RAP1A RAP1GAP2 RAPGEF4 RAPGEF5 RASA3 RASGRF1 RASSF1 RASSF10 RBL2 RBM24 RBMS1 RBMS3 RBPMS RCBTB1 RCSD1 RDH10 RDH13 RDX REEP1 REPIN1 RERE RESF1 RFFL RFTN2 RFWD3 RGS10 RGS12 RHEX RHOBTB2 RHOBTB3 RIIAD1 RILP RIN3 RIPOR2 RNASE4 RND3 RNF113B RNF141 RNF212 RNGTT RNH1 RNLS ROBO2 RORA RPH3AL RPS16 RPS6KA2 RPS6KL1 RSBN1 RTF1 RTL1 RTN1 RUNX1 S100A12 S100A6 SACK1E SAMD12 SAMD8 SAP30BP SBF2 SBSPON SCAMP5 SCD SCEL SCGB2A1 SCGB2A2 SCHIP1 SCLT1 SCN2A SCN4A SCN4B SCN8A SCOC SCP2 SCUBE2 SDK2 SDR16C5 SEC14L3 SECTM1 SEMA3B SEMA3D SEMA3E SERGEF SERPINA1 SERPINA10 SERPINA6 SERPINB6 SERPINE2 SESN3 SFN SFT2D3 SFXN5 SGCG SH2D4A SH3BP2 SH3BP4 SH3PXD2A SH3RF3 SHCBP1L SHD SHE SHISA9 SHROOM3 SIK3 SKAP1 SKI SKIC3 SLA2 SLC10A5 SLC15A3 SLC16A11 SLC19A2 SLC20A2 SLC22A10 SLC22A15 SLC22A2 SLC24A4 SLC25A12 SLC25A21 SLC25A27 SLC29A1 SLC2A1 SLC2A10 SLC2A5 SLC35B4 SLC35F1 SLC38A10 SLC39A6 SLC41A2 SLC43A1 SLC45A4 SLC46A3 SLC5A1 SLC5A8 SLC67A1 SLC6A17 SLC6A19 SLC7A1 SLC7A11 SLC7A2 SLC8A3 SLC9A4 SLIT3 SMAD7 SMARCAL1 SMCO4 SMIM24 SMOC2 SMTNL2 SMURF2 SNN SNRNP40 SNTG1 SNX10 SNX29 SNX30 SOD3 SORBS1 SORBS2 SORCS2 SORD SPAG17 SPATA12 SPATA13 SPATA18 SPATS2L SPECC1 SPEN SPIDR SPINT1 SPIRE2 SPMIP10 SPMIP8 SPOCK2 SPON1 SPRED2 SPRR2B SPTBN1 SRARP SRBD1 SRCIN1 SRD5A2 SRD5A3 SREBF1 SRFBP1 SRGAP1 SRGAP3 SSBP3 SSPN SSUH2 ST13 ST3GAL3 ST6GALNAC4 ST6GALNAC5 ST8SIA1 ST8SIA6 STAP2 STARD10 STARD13 STAT5A STIM1 STIM2 STING1 STK10 STK24 STK33 STRA6 STX19 STX2 SUGCT SUSD6 SYBU SYN3 SYNE4 SYNJ2 SYT7 SYTL2 SZRD1 TACC1 TACSTD2 TADA2B TAF3 TAFA4 TAFA5 TALDO1 TANC1 TAOK3 TAP2 TAS1R1 TBC1D14 TBC1D19 TBC1D2B TBC1D4 TBC1D8 TBCD TBPL1 TBR1 TBX15 TBX6 TBXA2R TC2N TCERG1L TCF12 TCF21 TCF7L1 TCL1B TCOF1 TDRD1 TDRD9 TEAD1 TECR TENM2 TENM4 TFAP2A TFAP2B TFF1 TFF3 TGFB1I1 TGFB2 TGFBR2 TGFBR3 TGFBRAP1 TGIF1 THADA THBS1 THBS4 THRAP3 THRSP THSD4 THY1 TIE1 TIGD3 TIMP2 TLE1 TLL2 TM4SF1 TMC8 TMCC3 TMEM131 TMEM132C TMEM132E TMEM135 TMEM150C TMEM156 TMEM174 TMEM181 TMEM212 TMEM26 TMEM273 TMEM63C TMEM87A TMEM8B TMEM91 TMPRSS11F TMPRSS12 TMPRSS3 TMTC2 TNFRSF11A TNFRSF8 TNFSF11 TNK1 TNNT2 TOP1MT TOX3 TP53INP2 TPD52L1 TPM1 TPM3 TPPP TPRG1 TRAF3IP2 TRAK1 TRAM1L1 TRAPPC12 TRAPPC9 TRERF1 TRIL TRIM13 TRIM27 TRIM29 TRIM36 TRIM39 TRIM62 TRIO TRPC6 TRPM1 TRPM6 TSHR TSNARE1 TSPAN18 TSPAN8 TSPAN9 TSPEAR TTC36 TTC39A TTC39C TTC7A TTF2 TTLL8 TUFT1 TULP4 TXNDC11 TXNL1 TXNRD1 UBAC2 UBD UBE2E1 UBE2H UBE2N UBE2O UBE2R2 UBE3A UBE4B UBR5 UCHL1 UGT1A10 UGT2B15 ULK4 UPB1 UPK2 USP13 USP15 USP2 USP3 USP35 USP47 USP6NL UST UTRN UXS1 VCAN VIPR1 VPS13B VPS13D VPS50 VPS53 VTI1A VWA1 VXN WBP1L WDFY2 WDR33 WFDC6 WHRN WIPF1 WNT5A WNT5B WWOX XDH XIRP1 YAP1 YIPF4 YPEL2 YWHAG YY1AP1 ZAP70 ZBTB10 ZBTB20 ZC2HC1B ZC3H12D ZEB2 ZFAND3 ZFP42 ZFP57 ZMYND11 ZMYND15 ZNF154 ZNF236 ZNF251 ZNF256 ZNF277 ZNF280B ZNF292 ZNF319 ZNF365 ZNF385A ZNF385B ZNF395 ZNF423 ZNF516 ZNF608 ZNF704 ZNF776 ZNF844 ZNRF3 ZSCAN2 ZSCAN20 ZSCAN22 ZXDC ZZEF1

Column: 13148_2015_94_MOESM4_ESM.xls-Supplemental_Table_1-Unnamed_3
Genes (372): ABHD16A ABT1 ACSL5 ADAM33 ADAMTS13 ADAMTS2 ADGRB1 ADGRF5 ADRA2B ALOX5 ANGPTL2 ANKRD34A AP3D1 APBB1 APOA5 AQP1 ARID3A ARX ASB2 BAG2 BAHCC1 BCAP29 BCOR BLCAP BMP3 BSX C1QA C1orf174 C2CD2 CAMTA1 CCDC163 CCDC40 CCDC61 CCNY CCR10 CD28 CD38 CDC42BPB CDH17 CDK2AP1 CEMIP CFAP95 CHMP1A CHRDL1 CLEC10A CLMB CLMP CNGB1 CNKSR2 CNNM4 CNTNAP2 COA1 CREB3L3 CRISPLD2 CROCC CXXC5 CYGB CYP2E1 CYTH2 CYTH3 DCBLD1 DCHS2 DEDD2 DGKQ DHX40 DIP2B DIP2C DKK1 DLG3 DLL3 DLX4 DLX5 DMPK DNAAF5 DOK2 DOK6 DSG3 EBF3 EDNRB EHD1 EN1 ENOX1 EPHA6 EPHB2 ERGIC1 EVX2 EXOC7 FAM181B FAM20C FAM24B FAT1 FBXO31 FCMR FGF11 FLRT2 FLT1 FOXF2 FOXK1 FOXL2 FOXN3 FYN GALNT17 GALNT3 GASK1A GATA2 GATA4 GDAP1L1 GIMAP1 GIMAP4 GIMAP7 GNL1 GPC6 GPR101 GPR132 GPR150 GPR35 GPR45 GPX5 GSDMA GSX1 HDAC4 HECW1 HECW2 HHIPL1 HLA-B HLA-DPA1 HLA-DQB1 HNF1B HOXA10 HOXB13 HOXB2 HOXB4 HOXC4 HOXD13 HTR1E HTR3B IFFO2 IL2RG IPO5 IQSEC1 IRF4 ISG20 ITGA3 ITPK1 JAK2 KBTBD11 KCNAB2 KCNIP2 KCNK10 KCNMA1 KCTD19 KIF25 KIF26A KIFC1 KIRREL3 KLHDC7B KLHL14 KNDC1 KRT72 L3MBTL1 LAMB1 LAYN LHFPL2 LHX1 LHX2 LHX9 LIPA LIPJ LITAF LMF1 LMNB2 LMO2 LNX1 LPIN1 LRP5 LRRC75A LRRK1 LTBP4 LY6G5C MAD1L1 MAML2 MANEAL MCEMP1 MDP1 MECR MGAT5B MGMT MICALL2 MICB MICU3 MID1 MIXL1 MLXIPL MMP17 MMRN2 MORN1 MRTFA MSC MYBPHL MYO15A NAPSA NCALD NDEL1 NDRG2 NECAB1 NEFH NEUROG1 NFATC1 NINJ2 NKX2-4 NKX6-3 NMNAT2 NODAL NOTCH1 NOTCH4 NPAS2 NR1H3 NRXN3 NUAK1 NUDT18 OCA2 OLFM1 OPCML OR7G3 P2RX1 PAG1 PAGE4 PARP16 PAX6 PAX7 PBK PCDH18 PCDH8 PCDHA6 PCDHA7 PCDHGA4 PDE4D PEG3 PFDN1 PHAX PHETA2 PITPNM2 PITX1 PKD2L2 PLEC PLEKHA4 PLEKHG7 PLEKHH3 PON1 PPFIBP2 PPM1H PPP3CA PPP4R2 PPP6R1 PRDM1 PRDM16 PRDM5 PRKCE PRKCZ PRKG1 PSKH2 PTGER1 PTH1R PTPRG PTPRN PTPRN2 RAB21 RAB43 RASGRP2 RASSF1 RBBP7 RBM34 RBP1 RHOBTB2 RHPN1 RIIAD1 RIPPLY2 RNF166 RNF207 RNF220 RNF4 ROPN1B ROS1 RPL3L RPP21 RPP25 RPS11 SASH1 SATL1 SCNN1A SEC14L1 SEMA4D SEPTIN9 SERTAD2 SH3KBP1 SHH SHISA6 SKOR1 SLAMF1 SLC11A1 SLC12A5 SLC1A7 SLC25A47 SLC35B3 SLC5A1 SLC5A5 SLC60A1 SLC6A12 SLC9A3 SMAD2 SMAD3 SMOC2 SND1 SORL1 SOX1 SOX11 SPAG6 SPARC SPATA13 SPRED2 SPRED3 SRGN ST6GAL2 STK32C STMP1 SUSD5 SYBU SYT14 TAP1 TBR1 TBX1 TBX15 TBX5 TCEAL3 TCERG1L TCF25 TEKTL1 THRB TKTL1 TMEM121 TMEM139 TMEM71 TMEM98 TNFRSF1B TONSL TPST2 TRAPPC2 TRERF1 TRIM31 TRIM58 TSPAN14 TSPAN9 TSPYL5 TTC7A UCN3 ULBP1 UMODL1 UNC79 UROC1 USP11 USP42 VWC2 WDR25 WT1 XRCC3 ZBTB16 ZEB2 ZNF280A ZNF438 ZNF532 ZSCAN10 ZSCAN23

Column: 13148_2015_94_MOESM6_ESM.xlsx-SupplementalTable2-Unnamed_3
Genes (135): ACSL5 ADGRB1 ADGRF5 ANKRD34A APBB1 ARID3A BCAP29 BCOR BMP3 CCDC163 CCDC40 CD28 CFAP95 COA1 CRISPLD2 CXXC5 CYP2E1 DCHS2 DGKQ DKK1 DLG3 DLX4 DMPK DOK2 DOK6 DSG3 EDNRB EN1 EPHB2 ERGIC1 EVX2 FAM20C FAT1 FLRT2 GDAP1L1 GIMAP4 GPC6 GPR132 GPR45 GSX1 HHIPL1 HLA-DQB1 HOXB13 HOXB4 HOXD13 IPO5 IRF4 ITPK1 KBTBD11 KLHL14 LHX9 LMF1 LMNB2 LRP5 LTBP4 MANEAL MGAT5B MICU3 MID1 MIXL1 MLXIPL MORN1 MYBPHL NEFH NKX2-4 NMNAT2 NODAL NOTCH4 NPAS2 NUAK1 NUDT18 PAGE4 PAX6 PAX7 PBK PCDH8 PCDHA7 PCDHGA4 PDE4D PEG3 PFDN1 PITPNM2 PITX1 PKD2L2 PPP3CA PPP4R2 PRDM16 PRKG1 PTGER1 PTH1R RHPN1 RIPPLY2 RNF207 RNF220 ROPN1B RPL3L RPP21 RPP25 RPS11 SASH1 SCNN1A SHH SHISA6 SLC25A47 SLC5A1 SLC5A5 SLC6A12 SORL1 SOX11 SPAG6 SPARC ST6GAL2 STK32C SYBU TBR1 TBX15 TCEAL3 TEKTL1 TMEM139 TMEM71 TMEM98 TPST2 TRERF1 TRIM58 TSPYL5 UCN3 UMODL1 UNC79 UROC1 WDR25 WT1 XRCC3 ZBTB16 ZEB2 ZSCAN23

Column: 13148_2015_94_MOESM12_ESM.xlsx-SupplementalTable5-Unnamed_1
Genes (84): ACSL5 ADGRF5 ALOX5 ANGPTL2 AQP1 ASB2 BAG2 BAHCC1 BCAP29 BMP3 C2CD2 CCDC40 CCNY CCR10 CDK2AP1 CNKSR2 CXXC5 DOK2 EBF3 EN1 FAM181B FBXO31 FGF11 FLT1 FOXK1 FYN GATA2 GIMAP7 GNL1 GPR132 HHIPL1 HOXA10 HOXB2 HOXB4 HOXD13 KCNAB2 KIRREL3 KLHDC7B KLHL14 LAMB1 LAYN LMO2 LNX1 LPIN1 LRP5 MAML2 MIXL1 MMRN2 MRTFA NDRG2 NOTCH1 NR1H3 P2RX1 PCDH18 PEG3 PFDN1 PHETA2 PON1 RASGRP2 RBM34 RBP1 RPP25 SCNN1A SEC14L1 SEMA4D SLAMF1 SLC1A7 SMAD2 SPAG6 SRGN STK32C TAP1 TBX1 TMEM139 TMEM71 TNFRSF1B TPST2 TRERF1 TRIM58 TSPAN14 TSPYL5 WT1 ZNF532 ZSCAN23
